Source: Rummagene, which extracts columns of genes from supplementary tables. Genes are given as human symbols even where the study used another organism, and not in the table's order.

Genes (34): SHBG, TTR, PLG, C4A, C1QB, RBP4, F2, C7, FN1, APOE, SERPING1, CDH5, C1R, A2M, VTN, CLEC3B, CFB, SERPINA3, C5, LPA, SERPINA7, APOB, C3, C1QC, CLU, IGF2, APOA1, GSN, HP, B2M, C1QA, C6, ITIH4, TF
Column: v1.xml-Table_2-Gene_symbol

Paper: PMC3766734
